Paper: PMC9035872 (part 1 of 4)
Gene lists read by software from the paper's tables and supplementary files (Rummagene). Names were converted to human gene symbols, whatever the organism studied; row order is not kept.

Column: DataSheet_2.xlsx-MET_v_SES-Minaei_et_al_Supplementary_data_sheet_2
Caption: compared groups and the p-values adjusted for multiple testing using the Benjamini–Hochberg method (36). **Supplementary Data Sheet 2**  Click here for additional data file
Genes (726): AAMP, ABI3BP, ACHE, ACTG2, ACVR1, ACVR1C, ACVRL1, ADAM15, ADAM17, ADAM28, ADAM8, ADAM9, ADAMTS1, ADAMTS12, ADAMTS8, ADAP1, ADGRA2, ADGRB1, ADGRB3, ADGRG1, ADM2, ADRA2B, AEBP1, AGGF1, AGR2, AGRN, AGT, AHNAK, AKAP12, AKT1, AKT2, AKT3, ALB, ALDOA, ALOX5, AMH, AMMECR1L, ANG, ANGPT1, ANGPT2, ANGPTL2, ANGPTL4, ANPEP, AP1M2, APC, APOD, APOE, AQP1, ARAP2, AREG, ARHGAP32, ARHGDIB, ASPN, ATP5IF1, B3GNT3, BAD, BAG2, BCAS1, BGN, BICC1, BMP4, BMP5, BMP7, BMPER, BMPR1A, BMPR1B, BMPR2, BNC2, BRMS1, BTG1, C1S, C3, C3AR1, CALCRL, CALD1, CAMK2A, CAMK2B, CAMK2D, CAMP, CASP8, CAV1, CAVIN1, CBLC, CCBE1, CCDC80, CCL11, CCL21, CCL5, CCL8, CCR2, CCR3, CD163, CD24, CD2AP, CD34, CD36, CD44, CD46, CD82, CDC42, CDC50B, CDH1, CDH11, CDH13, CDH2, CDK14, CDKN1A, CDKN2A, CDS1, CEACAM1, CEACAM5, CEACAM6, CEP170, CEP295, CFP, CGN, CHAD, CHD4, CHI3L1, CHP1, CHP2, CHRDL1, CHRNA7, CIB1, CKMT1A, CLDN1, CLDN3, CLDN4, CLDN7, CLEC2B, CLEC3B, CLIC4, CLU, CMA1, CNN1, CNOT10, COG7, COL18A1, COL1A1, COL1A2, COL3A1, COL4A1, COL4A2, COL4A6, COL5A1, COL5A2, COL6A1, COL6A2, COL6A3, COL7A1, COMP, CREBBP, CRIP2, CRIPTO, CRISPLD2, CSF2RB, CSPG4, CST7, CTNNB1, CTNND1, CTSG, CTSH, CTSK, CTSL, CUL1, CX3CL1, CXADR, CXCL10, CXCL11, CXCL12, CXCL13, CXCL17, CXCL8, CXCR2, CXCR3, CXCR4, CYB561, CYBB, CYP1B1, DAG1, DCN, DDR2, DDX50, DENND5A, DENR, DESI1, DHX16, DICER1, DLC1, DLG1, DLL4, DNAJC14, DPT, DPYSL3, DSC2, DST, ECM1, ECM2, ECSCR, EDC3, EDN1, EGF, EGFL7, EGFR, EGLN2, EGLN3, EIF2AK3, EIF4E2, EIF4EBP1, ELF3, ELK3, ELOB, ELOC, EMCN, EMILIN1, EMILIN3, EMP3, ENO1, ENO2, ENO3, ENPEP, ENPP2, EP300, EPAS1, EPCAM, EPHA1, EPHA2, EPHB1, EPHB3, EPHB4, EPN3, EPS8L1, ERBB2, ERBB3, ERBIN, EREG, ERMP1, ESRP1, ETV4, EVI2A, EVPL, F11R, F3, FAM174B, FAP, FASLG, FBLN1, FBLN5, FBN1, FBN2, FBP1, FCF1, FERMT2, FGF18, FGF2, FGF9, FGFR1, FGFR2, FGFR3, FGFR4, FGL2, FHL1, FLI1, FLT1, FLT4, FMOD, FN1, FNDC3A, FOXC2, FOXO4, FRAS1, FREM1, FREM2, FST, FSTL1, FUT3, FXYD6, GALNT7, GATA4, GDF15, GIMAP4, GIMAP6, GJA5, GLYR1, GPATCH3, GPI, GPX1, GREM1, GRHL2, GSN, GTF2I, GZMK, HAPLN1, HAS1, HDAC3, HDAC5, HDHD3, HEG1, HGF, HIF1A, HIPK1, HIPK2, HK2, HK3, HKDC1, HLA-DPB1, HOXA5, HOXA7, HOXB13, HOXB3, HPSE, HRAS, HSD17B12, HSP90B1, HSPB1, HSPG2, HUNK, ICAM1, ID1, ID2, ID4, IFNG, IGF1, IGFBP4, IGFBP7, IL10RA, IL11, IL15, IL18, IL1A, IL1B, IL1RN, IL33R, IL6, ILK, INHBA, INHBE, IRF6, ISLR, ITGA1, ITGA11, ITGA2, ITGA3, ITGA5, ITGA6, ITGA7, ITGA8, ITGA9, ITGAM, ITGB1, ITGB1BP1, ITGB2, ITGB3, ITGB4, ITGB7, ITGB8, ITM2A, JAG1, JAM2, JAM3, JCAD, JUN, KCNJ8, KDM1A, KDR, KISS1, KLK3, KRAS, KRT1, KRT14, KRT19, KRT7, LAD1, LAMA1, LAMA3, LAMA4, LAMA5, LAMB3, LAMC1, LAMC2, LEFTY1, LGALS1, LHFPL6, LIFR, LLGL2, LOX, LOXL2, LRG1, LTBP4, LUM, LY96, MAF, MAP2K1, MAP2K2, MAP2K4, MAP3K7, MAPK1, MAPK3, MAPKAPK3, MCAM, MED1, MED23, MEOX2, MET, MFAP4, MGAT5, MGP, MISP, MMP1, MMP10, MMP12, MMP13, MMP14, MMP17, MMP2, MMP24, MMP3, MMP9, MMRN2, MPDZ, MRC1, MS4A4A, MS4A6A, MTA1, MTBP, MTDH, MTMR14, MUC1, MYC, MYCL, MYH11, MYLK, MYO1D, MYO5C, NAA15, NAP1L3, NDNF, NDP, NDRG1, NF1, NF2, NFAT5, NFATC2, NFKB1, NID2, NME1, NME4, NOS2, NOS3, NOTCH1, NOX5, NPR1, NR3C1, NR4A1, NR4A3, NRCAM, NRP1, NRP2, NRXN1, NRXN3, NTRK1, NUCLEOLIN, OAS1, OCLN, OGN, OLFML2B, OVOL2, P3H1, P3H2, PALM2AKAP2, PCOLCE, PDCD10, PDCL3, PDGFA, PDGFC, PDGFRB, PDK1, PDPN, PEBP4, PECAM1, PFKFB1, PFKFB4, PGK1, PIK3CA, PIK3CD, PIK3CG, PIK3R1, PIK3R2, PIK3R5, PIK3R6, PITX2, PKM, PKN1, PKNOX1, PLA2G10, PLA2G2A, PLA2G3, PLAU, PLAUR, PLCG1, PLCG2, PLEKHO1, PLS1, PLXDC1, PLXNC1, PLXND1, PMP22, PNPLA6, POPDC3, POSTN, PPFIBP2, PPL, PPP1R16B, PPP2CB, PPP2R1A, PPP3R1, PRELP, PRF1, PRKCB, PRKCZ, PROK2, PROM1, PRPF38A, PRR15L, PRSS22, PRSS8, PTEN, PTGDS, PTGIS, PTGS2, PTK2, PTK2B, PTPRB, PTPRC, PTPRM, PTTG1, PTX3, PXDN, PYCARD, QKI, RAB25, RAC1, RAC2, RAF1, RAMP1, RAMP2, RB1, RBL1, RBL2, RBM47, RBPJ, RBX1, RELN, RGCC, RHOA, RNH1, ROBO4, ROCK1, ROCK2, RORA, RORB, RPS27A, RPS6KB1, RPS6KB2, RRAS, RTN4, RUNX1, RUNX1T1, S100A14, S100A7, S1PR1, SACS, SAMSN1, SAP130, SCG2, SCNN1A, SDC4, SELE, SEMA3E, SERINC5, SERPINA1, SERPINE1, SERPINF1, SERPING1, SERPINH1, SET, SETD2, SF3A3, SFRP2, SH2B3, SH2D3A, SH3YL1, SHB, SIRT1, SKP1, SLC12A6, SLC2A1, SLC35A3, SLC37A1, SLIT2, SLPI, SMAD1, SMAD2, SMAD3, SMAD4, SMAD5, SMAD9, SMC3, SMOC1, SMURF1, SMURF2, SNAI1, SNAI2, SNAI3, SNRPF, SOD1, SORD, SOX2, SOX9, SP1, SPARC, SPARCL1, SPDEF, SPHK2, SPINK5, SPINT1, SPOCK3, SPP1, SRC, SRF, SRGN, SRPK2, SRPX2, SSTR2, ST14, STAB1, STAB2, STAT1, STAT3, SULF1, SV2B, SYK, SYNE1, TACSTD2, TAL1, TBX1, TBXA2R, TCF20, TCF3, TEK, TF, TFDP1, TFPI2, TGFB1, TGFB2, TGFBI, TGFBR2, THBS1, THBS2, THBS4, THY1, TIE1, TIMP1, TIMP2, TIMP4, TJP3, TLK2, TLR4, TMC6, TMEM100, TMPRSS2, TMPRSS4, TNC, TNF, TNFRSF12A, TNFRSF1A, TNFSF10, TNFSF12, TNFSF13, TNMD, TNN, TNS1, TNXB, TOM1L1, TPM2, TPSB2, TPSD1, TRIM39, TSPAN1, TWIST1, TWIST2, TXNIP, TYMP, UBA52, USP39, UTS2, VAMP8, VASH1, VAV2, VAV3, VCAM1, VCAN, VEGFA, VEGFB, VEGFC, VEZF1, VHL, VIM, VPS13A, VSIG4, VWA1, VWA2, WARS1, WIPF1, WNT5A, WNT5B, WWTR1, ZC3H12A, ZCCHC24, ZEB1, ZEB2, ZFPM2, ZFYVE16, ZFYVE9, ZKSCAN5, ZNF143

Column: DataSheet_2.xlsx-MET_v_SES-Unnamed_12
Caption: compared groups and the p-values adjusted for multiple testing using the Benjamini–Hochberg method (36). **Supplementary Data Sheet 2**  Click here for additional data file
Genes (229): ABI3BP, ACHE, ADAM8, ADAM9, ADAMTS12, ADGRA2, ADGRB1, ADGRB3, AEBP1, AGR2, AGRN, AKAP12, ANGPT2, ANGPTL2, APOD, APOE, AQP1, AREG, ASPN, BAG2, BGN, BMPR1B, C3AR1, CAV1, CAVIN1, CCBE1, CCDC80, CCL5, CD34, CD36, CD44, CDH11, CDH2, CDKN2A, CDS1, CEACAM1, CEACAM6, CHI3L1, CHP1, CHP2, CHRDL1, CKMT1A, CLDN7, CLEC3B, CMA1, COL1A1, COL1A2, COL3A1, COL4A1, COL4A2, COL4A6, COL5A1, COL5A2, COL6A2, COL6A3, CTSG, CTSL, CXADR, CXCL10, CXCL11, CXCL13, CXCL8, DESI1, DPT, DSC2, ECM1, ECSCR, EIF4EBP1, ELF3, ELK3, EMCN, EMILIN1, EMILIN3, ENO1, ENO2, ENPEP, EPCAM, EPN3, EPS8L1, ERBB2, ERBB3, ERMP1, ETV4, F3, FAP, FBLN5, FBN2, FBP1, FGFR2, FGFR3, FN1, FNDC3A, FOXC2, FREM1, FST, GALNT7, GDF15, GREM1, HIF1A, HIPK2, HSPB1, ICAM1, ID4, IGF1, IGFBP7, IL11, IL1A, IL1B, INHBA, IRF6, ITGA1, ITGA11, ITGA2, ITGA3, ITGA5, ITGA6, ITGA7, ITGA8, ITGB1, ITGB4, ITM2A, JAG1, JAM2, KRT1, KRT19, LAMA1, LAMA3, LAMB3, LAMC1, LAMC2, LGALS1, LIFR, LOXL2, LRG1, LUM, LY96, MEOX2, MET, MFAP4, MISP, MMP1, MMP10, MMP12, MMP13, MMP14, MMP3, MMP9, MUC1, MYH11, MYLK, NDRG1, NID2, NRP2, P3H1, P3H2, PDPN, PGK1, PKM, PLA2G2A, PLA2G3, PLAU, PLAUR, POPDC3, POSTN, PRELP, PRSS8, PTGDS, PTGS2, PTTG1, PTX3, PXDN, RAC2, RB1, RBM47, RELN, RORA, RTN4, RUNX1T1, S100A14, SAMSN1, SCNN1A, SELE, SEMA3E, SERPINA1, SERPINE1, SERPINH1, SHB, SLC2A1, SLPI, SNAI1, SNAI2, SORD, SP1, SPARC, SPINK5, SPP1, SRC, SRGN, STAB2, STAT1, SULF1, SV2B, TF, TFPI2, TGFB1, TGFBI, THBS1, TIMP1, TIMP4, TJP3, TNC, TNFRSF12A, TNFSF10, TNFSF13, TNXB, TPM2, TPSB2, TSPAN1, TYMP, VAV2, VAV3, VCAN, VEGFA, VEGFC, VPS13A, VWA2, WARS1, WNT5B, ZC3H12A

Column: DataSheet_2.xlsx-PRI_v_SES-PRI_vs_SES_all_geneset_comparison
Caption: compared groups and the p-values adjusted for multiple testing using the Benjamini–Hochberg method (36). **Supplementary Data Sheet 2**  Click here for additional data file
Genes (727): AAMP, ABI3BP, ACHE, ACTG2, ACVR1, ACVR1C, ACVRL1, ADAM15, ADAM17, ADAM28, ADAM8, ADAM9, ADAMTS1, ADAMTS12, ADAMTS8, ADAP1, ADGRA2, ADGRB1, ADGRB3, ADGRG1, ADM2, ADRA2B, AEBP1, AGGF1, AGK, AGR2, AGRN, AGT, AHNAK, AKAP12, AKT1, AKT2, AKT3, ALB, ALDOA, ALOX5, AMH, AMMECR1L, ANG, ANGPT1, ANGPT2, ANGPTL2, ANGPTL4, ANPEP, AP1M2, APC, APOD, APOE, AQP1, ARAP2, AREG, ARHGAP32, ARHGDIB, ASPN, ATP5IF1, B3GNT3, BAD, BAG2, BCAS1, BGN, BICC1, BMP4, BMP5, BMP7, BMPER, BMPR1A, BMPR1B, BMPR2, BNC2, BRMS1, BTG1, C1S, C3, C3AR1, CALCRL, CALD1, CAMK2A, CAMK2B, CAMK2D, CAMP, CASP8, CAV1, CAVIN1, CBLC, CC2D1B, CCBE1, CCDC80, CCL11, CCL21, CCL5, CCL8, CCR2, CCR3, CD163, CD24, CD2AP, CD34, CD36, CD44, CD46, CD82, CDC42, CDC50B, CDH1, CDH11, CDH13, CDH2, CDK14, CDKN1A, CDKN2A, CDS1, CEACAM1, CEACAM5, CEACAM6, CEP170, CEP295, CFP, CGN, CHAD, CHD4, CHI3L1, CHP1, CHP2, CHRDL1, CHRNA7, CIB1, CKMT1A, CLDN1, CLDN3, CLDN4, CLDN7, CLEC2B, CLEC3B, CLIC4, CLU, CMA1, CNN1, CNOT10, COG7, COL18A1, COL1A1, COL1A2, COL3A1, COL4A1, COL4A2, COL4A6, COL5A1, COL5A2, COL6A1, COL6A2, COL6A3, COL7A1, COMP, CREBBP, CRIP2, CRIPTO, CRISPLD2, CSF2RB, CSPG4, CST7, CTNNB1, CTNND1, CTSG, CTSH, CTSK, CTSL, CUL1, CX3CL1, CXADR, CXCL10, CXCL11, CXCL12, CXCL13, CXCL17, CXCL8, CXCR2, CXCR3, CXCR4, CYB561, CYBB, CYP1B1, DAG1, DCN, DDR2, DDX50, DENND5A, DENR, DESI1, DHX16, DICER1, DLC1, DLG1, DLL4, DPT, DPYSL3, DSC2, DST, ECM1, ECM2, ECSCR, EDC3, EDN1, EGF, EGFL7, EGFR, EGLN2, EGLN3, EIF2AK3, EIF4E2, EIF4EBP1, ELF3, ELK3, ELOB, ELOC, EMCN, EMILIN1, EMILIN3, EMP3, ENO1, ENO2, ENO3, ENPEP, ENPP2, EP300, EPAS1, EPCAM, EPHA1, EPHA2, EPHB1, EPHB3, EPHB4, EPN3, EPS8L1, ERBB2, ERBB3, ERBIN, EREG, ERMP1, ESRP1, ETV4, EVI2A, EVPL, F11R, F3, FAM174B, FAP, FASLG, FBLN1, FBLN5, FBN1, FBN2, FBP1, FCF1, FERMT2, FGF18, FGF2, FGF9, FGFR1, FGFR2, FGFR3, FGFR4, FGL2, FHL1, FLI1, FLT1, FLT4, FMOD, FN1, FNDC3A, FOXC2, FOXO4, FRAS1, FREM1, FREM2, FST, FSTL1, FUT3, FXYD6, GALNT7, GDF15, GDF6, GIMAP4, GIMAP6, GJA5, GLYR1, GPATCH3, GPI, GPX1, GREM1, GRHL2, GSN, GTF2I, GZMK, HAPLN1, HAS1, HDAC3, HDAC5, HDHD3, HEG1, HGF, HIF1A, HIPK1, HIPK2, HK2, HK3, HKDC1, HLA-DPB1, HOXA5, HOXA7, HOXB13, HOXB3, HPSE, HRAS, HSD17B12, HSP90B1, HSPB1, HSPG2, HUNK, ICAM1, ID1, ID2, ID4, IFNG, IGF1, IGFBP4, IGFBP7, IL10RA, IL11, IL15, IL18, IL1A, IL1B, IL1RN, IL33R, IL6, ILK, INHBA, INHBE, IRF6, ISL1, ISLR, ITGA1, ITGA11, ITGA2, ITGA3, ITGA5, ITGA6, ITGA7, ITGA8, ITGA9, ITGAM, ITGB1, ITGB1BP1, ITGB2, ITGB3, ITGB4, ITGB7, ITGB8, ITM2A, JAG1, JAM2, JAM3, JCAD, JUN, KCNJ8, KDM1A, KDR, KISS1, KLK3, KRAS, KRT1, KRT14, KRT19, KRT7, LAD1, LAMA1, LAMA3, LAMA4, LAMA5, LAMB3, LAMC1, LAMC2, LEFTY1, LGALS1, LHFPL6, LIFR, LLGL2, LOX, LOXL2, LRG1, LTBP4, LUM, LY96, MAF, MAP2K1, MAP2K2, MAP2K4, MAP3K7, MAPK1, MAPK3, MAPKAPK3, MCAM, MED1, MED23, MEOX2, MET, MFAP4, MGAT5, MGP, MISP, MMP1, MMP10, MMP12, MMP13, MMP14, MMP17, MMP2, MMP24, MMP3, MMP9, MMRN2, MPDZ, MRC1, MS4A4A, MS4A6A, MTA1, MTBP, MTDH, MTMR14, MUC1, MYC, MYCL, MYH11, MYLK, MYO1D, MYO5C, NAA15, NAP1L3, NDNF, NDP, NDRG1, NF1, NF2, NFAT5, NFATC2, NFKB1, NID2, NME1, NME4, NOL7, NOS2, NOS3, NOTCH1, NOX5, NPR1, NR3C1, NR4A1, NR4A3, NRCAM, NRP1, NRP2, NRXN1, NRXN3, NTRK1, NUCLEOLIN, OAS1, OCLN, OGN, OLFML2B, OVOL2, P3H1, P3H2, PALM2AKAP2, PCOLCE, PDCD10, PDCL3, PDGFA, PDGFC, PDGFRB, PDK1, PDPN, PECAM1, PFKFB1, PFKFB4, PGK1, PIK3CA, PIK3CD, PIK3CG, PIK3R1, PIK3R2, PIK3R5, PIK3R6, PITX2, PKM, PKN1, PKNOX1, PLA2G2A, PLA2G3, PLAU, PLAUR, PLCG1, PLCG2, PLEKHO1, PLS1, PLXDC1, PLXNC1, PLXND1, PMP22, PNPLA6, POPDC3, POSTN, PPFIBP2, PPL, PPP1R16B, PPP2CB, PPP2R1A, PPP3R1, PRELP, PRF1, PRKCB, PRKCZ, PROK2, PROM1, PRPF38A, PRR15L, PRSS22, PRSS8, PTEN, PTGDS, PTGIS, PTGS2, PTK2, PTK2B, PTPRB, PTPRC, PTPRM, PTTG1, PTX3, PXDN, PYCARD, QKI, RAB25, RAC1, RAC2, RAF1, RAMP1, RAMP2, RB1, RBL1, RBL2, RBM47, RBPJ, RBX1, RELN, RGCC, RHOA, RNH1, ROBO4, ROCK1, ROCK2, RORA, RORB, RPS27A, RPS6KB1, RPS6KB2, RRAS, RTN4, RUNX1, RUNX1T1, S100A14, S100A7, S1PR1, SACS, SAMSN1, SAP130, SCG2, SCNN1A, SDC4, SELE, SEMA3E, SERINC5, SERPINA1, SERPINE1, SERPINF1, SERPING1, SERPINH1, SET, SETD2, SF3A3, SFRP2, SH2B3, SH2D3A, SH3YL1, SHB, SIRT1, SKP1, SLC12A6, SLC2A1, SLC35A3, SLC37A1, SLC44A4, SLIT2, SLPI, SMAD1, SMAD2, SMAD3, SMAD4, SMAD5, SMAD9, SMC3, SMOC1, SMURF1, SMURF2, SNAI1, SNAI2, SNAI3, SNRPF, SOD1, SORD, SOX2, SOX9, SP1, SPARC, SPARCL1, SPDEF, SPHK2, SPINK5, SPINT1, SPP1, SRC, SRF, SRGN, SRPK2, SRPX2, SSTR2, ST14, STAB1, STAB2, STAT1, STAT3, SULF1, SV2B, SYK, SYNE1, TACSTD2, TAL1, TBX1, TBXA2R, TCF20, TCF3, TEK, TF, TFDP1, TFPI2, TGFB1, TGFB2, TGFBI, TGFBR2, THBS1, THBS2, THBS4, THY1, TIE1, TIMP1, TIMP2, TIMP4, TJP3, TLK2, TLR4, TMC6, TMEM100, TMPRSS2, TMPRSS4, TNC, TNF, TNFRSF12A, TNFRSF1A, TNFSF10, TNFSF12, TNFSF13, TNMD, TNN, TNS1, TNXB, TOM1L1, TPM2, TPSB2, TPSD1, TRIM39, TSPAN1, TWIST1, TWIST2, TXNIP, TYMP, UBA52, USP39, UTS2, VAMP8, VASH1, VAV2, VAV3, VCAM1, VCAN, VEGFA, VEGFB, VEGFC, VEZF1, VHL, VIM, VPS13A, VSIG4, VWA1, VWA2, WARS1, WIPF1, WNT5A, WNT5B, WWTR1, ZC3H12A, ZCCHC24, ZEB1, ZEB2, ZFPM2, ZFYVE16, ZFYVE9, ZKSCAN5, ZNF143

Column: DataSheet_2.xlsx-PRI_v_SES-Unnamed_12
Caption: compared groups and the p-values adjusted for multiple testing using the Benjamini–Hochberg method (36). **Supplementary Data Sheet 2**  Click here for additional data file
Genes (214): ABI3BP, ACTG2, ACVRL1, ADAM9, ADAMTS12, AEBP1, AGR2, AGRN, ANGPTL2, ANGPTL4, APOD, APOE, AQP1, AREG, ARHGAP32, ASPN, BAG2, BGN, BMP4, BMPR1B, CALD1, CAMK2B, CAV1, CAVIN1, CCL11, CCL5, CD24, CD34, CD36, CD44, CDH11, CDK14, CDKN2A, CEACAM1, CHI3L1, CHP2, CHRDL1, CKMT1A, CLDN4, CLDN7, CLEC3B, CLIC4, CLU, CMA1, COL1A1, COL1A2, COL3A1, COL4A1, COL4A2, COL5A1, COL5A2, COL6A3, CSPG4, CTSG, CXCL10, CXCL11, CXCL13, CXCL8, CYBB, DPT, DSC2, DST, EIF4EBP1, EMCN, EMILIN1, EMILIN3, ENO1, EPCAM, EPN3, EPS8L1, ERBB2, ERBB3, ERMP1, ETV4, F3, FAP, FBN2, FBP1, FGFR2, FN1, FNDC3A, FOXC2, FREM1, FST, GDF15, GDF6, GREM1, GSN, HIF1A, HOXA7, HSD17B12, HSPB1, ICAM1, ID4, IFNG, IGFBP7, IL11, IL1A, INHBA, ITGA11, ITGA3, ITGA5, ITGA6, ITGA7, ITGA8, ITGB1, ITGB4, ITM2A, JAG1, KRT1, KRT19, KRT7, LAMA3, LAMB3, LAMC1, LAMC2, LGALS1, LIFR, LOXL2, LRG1, LUM, MEOX2, MET, MFAP4, MISP, MMP1, MMP10, MMP12, MMP13, MMP14, MMP3, MMP9, MUC1, MYH11, MYLK, NDRG1, NID2, NME4, OCLN, OGN, OLFML2B, P3H2, PDGFA, PDGFC, PDPN, PKM, PLAU, PLAUR, PLXNC1, POPDC3, POSTN, PPFIBP2, PPL, PRELP, PRSS8, PTGDS, PTGS2, PTTG1, PXDN, RAB25, RAC2, RBM47, RORA, RTN4, RUNX1, RUNX1T1, SCNN1A, SDC4, SEMA3E, SERPINA1, SERPINE1, SERPINH1, SLC2A1, SLC44A4, SLPI, SNAI2, SORD, SOX2, SPARC, SPARCL1, SPINK5, SPP1, SRGN, STAB2, STAT1, SULF1, SV2B, TF, TFPI2, TGFB1, TGFBI, THBS1, TIMP4, TJP3, TMEM100, TMPRSS2, TNC, TNFRSF12A, TNFSF10, TNFSF13, TNMD, TNN, TNXB, TPM2, TPSB2, TSPAN1, TYMP, VAV2, VAV3, VCAN, VEGFC, VWA2, WARS1, ZC3H12A

Column: DataSheet_2.xlsx-PRI-_v_SES-PRI-_vs_SES_all_geneset_comparison
Caption: compared groups and the p-values adjusted for multiple testing using the Benjamini–Hochberg method (36). **Supplementary Data Sheet 2**  Click here for additional data file
Genes (727): AAMP, ABI3BP, ACHE, ACTG2, ACVR1, ACVR1C, ACVRL1, ADAM15, ADAM17, ADAM28, ADAM8, ADAM9, ADAMTS1, ADAMTS12, ADAMTS8, ADAP1, ADGRA2, ADGRB1, ADGRB3, ADGRG1, ADM2, ADRA2B, AEBP1, AGGF1, AGK, AGR2, AGRN, AGT, AHNAK, AKAP12, AKT1, AKT2, AKT3, ALB, ALDOA, ALOX5, AMH, AMMECR1L, ANG, ANGPT1, ANGPT2, ANGPTL2, ANGPTL4, ANPEP, AP1M2, APC, APOD, APOE, AQP1, ARAP2, AREG, ARHGAP32, ARHGDIB, ASPN, ATP5IF1, B3GNT3, BAD, BAG2, BCAS1, BGN, BICC1, BMP4, BMP5, BMP7, BMPER, BMPR1A, BMPR1B, BMPR2, BNC2, BRMS1, BTG1, C1S, C3, C3AR1, CALCRL, CALD1, CAMK2A, CAMK2B, CAMK2D, CAMP, CASP8, CAV1, CAVIN1, CBLC, CC2D1B, CCBE1, CCDC80, CCL11, CCL21, CCL5, CCL8, CCR2, CCR3, CD163, CD24, CD2AP, CD34, CD36, CD44, CD46, CD82, CDC42, CDC50B, CDH1, CDH11, CDH13, CDH2, CDK14, CDKN1A, CDKN2A, CDS1, CEACAM1, CEACAM5, CEACAM6, CEP170, CEP295, CFP, CGN, CHAD, CHD4, CHI3L1, CHP1, CHP2, CHRDL1, CHRNA7, CIB1, CKMT1A, CLDN1, CLDN3, CLDN4, CLDN7, CLEC2B, CLEC3B, CLIC4, CLU, CMA1, CNN1, CNOT10, CNOT4, COG7, COL18A1, COL1A1, COL1A2, COL3A1, COL4A1, COL4A2, COL4A6, COL5A1, COL5A2, COL6A1, COL6A2, COL6A3, COL7A1, COMP, CREBBP, CRIP2, CRIPTO, CRISPLD2, CSF2RB, CSPG4, CST7, CTNNB1, CTNND1, CTSG, CTSH, CTSK, CTSL, CUL1, CX3CL1, CXADR, CXCL10, CXCL11, CXCL12, CXCL13, CXCL17, CXCL8, CXCR2, CXCR3, CXCR4, CYB561, CYBB, CYP1B1, DAG1, DCN, DDR2, DDX50, DENND5A, DENR, DESI1, DHX16, DICER1, DLC1, DLG1, DLL4, DPT, DPYSL3, DSC2, DST, ECM1, ECM2, ECSCR, EDC3, EDN1, EGF, EGFL7, EGFR, EGLN2, EGLN3, EIF2AK3, EIF2B4, EIF4E2, EIF4EBP1, ELF3, ELK3, ELOB, ELOC, EMCN, EMILIN1, EMILIN3, EMP3, ENO1, ENO2, ENO3, ENPEP, ENPP2, EP300, EPAS1, EPCAM, EPHA1, EPHA2, EPHB1, EPHB3, EPHB4, EPN3, EPS8L1, ERBB2, ERBB3, ERBIN, ERCC3, EREG, ERMP1, ESRP1, ETV4, EVI2A, EVPL, F11R, F3, FAM174B, FAP, FASLG, FBLN1, FBLN5, FBN1, FBN2, FBP1, FCF1, FERMT2, FGF18, FGF2, FGF9, FGFR1, FGFR2, FGFR3, FGFR4, FGL2, FHL1, FLI1, FLT1, FLT4, FMOD, FN1, FNDC3A, FOXC2, FOXO4, FRAS1, FREM1, FREM2, FST, FSTL1, FUT3, FXYD6, GALNT7, GDF15, GIMAP4, GIMAP6, GJA5, GLYR1, GPI, GPX1, GREM1, GRHL2, GSN, GTF2I, GZMK, HAPLN1, HAS1, HDAC3, HDAC5, HDHD3, HEG1, HGF, HIF1A, HIPK1, HIPK2, HK2, HK3, HLA-DPB1, HOXA5, HOXA7, HOXB3, HPSE, HRAS, HSD17B12, HSP90B1, HSPB1, HSPG2, HUNK, ICAM1, ID1, ID2, ID4, IFNG, IGF1, IGFBP4, IGFBP7, IL10RA, IL11, IL15, IL18, IL1A, IL1B, IL1RN, IL33R, IL6, ILK, INHBA, INHBE, IRF6, ISLR, ITGA1, ITGA11, ITGA2, ITGA3, ITGA5, ITGA6, ITGA7, ITGA8, ITGA9, ITGAM, ITGB1, ITGB1BP1, ITGB2, ITGB3, ITGB4, ITGB7, ITGB8, ITM2A, JAG1, JAM2, JAM3, JCAD, JUN, KCNJ8, KDM1A, KDR, KISS1, KLK3, KRAS, KRT1, KRT14, KRT19, KRT7, LAD1, LAMA1, LAMA3, LAMA4, LAMA5, LAMB3, LAMC1, LAMC2, LEFTY1, LGALS1, LHFPL6, LIFR, LLGL2, LOX, LOXL2, LRG1, LTBP4, LUM, LY96, MAF, MAP2K1, MAP2K2, MAP2K4, MAP3K7, MAPK1, MAPK3, MAPKAPK3, MCAM, MED1, MED23, MEOX2, MET, MFAP4, MGAT5, MGP, MISP, MMP1, MMP10, MMP12, MMP13, MMP14, MMP17, MMP2, MMP24, MMP3, MMP9, MMRN2, MPDZ, MRC1, MRPS5, MS4A4A, MS4A6A, MTA1, MTBP, MTDH, MTMR14, MUC1, MYC, MYCL, MYH11, MYLK, MYO1D, MYO5C, NAA15, NAP1L3, NDNF, NDP, NDRG1, NF1, NF2, NFAT5, NFATC2, NFKB1, NID2, NME1, NME4, NOL7, NOS2, NOS3, NOTCH1, NOX5, NPR1, NR3C1, NR4A1, NR4A3, NRCAM, NRP1, NRP2, NRXN1, NRXN3, NTRK1, NUBP1, NUCLEOLIN, OAS1, OCLN, OGN, OLFML2B, OVOL2, P3H1, P3H2, PALM2AKAP2, PCOLCE, PDCD10, PDCL3, PDGFA, PDGFC, PDGFRB, PDK1, PDPN, PECAM1, PFKFB4, PGK1, PIK3CA, PIK3CD, PIK3CG, PIK3R1, PIK3R2, PIK3R5, PIK3R6, PITX2, PKM, PKN1, PKNOX1, PLA2G2A, PLA2G3, PLAU, PLAUR, PLCG1, PLCG2, PLEKHO1, PLS1, PLXDC1, PLXNC1, PLXND1, PMP22, PNPLA6, POPDC3, POSTN, PPFIBP2, PPL, PPP1R16B, PPP2CB, PPP2R1A, PPP3R1, PRELP, PRF1, PRKCB, PRKCZ, PROK2, PROM1, PRPF38A, PRR15L, PRSS22, PRSS8, PTEN, PTGDS, PTGIS, PTGS2, PTK2, PTK2B, PTPRB, PTPRC, PTPRM, PTTG1, PTX3, PXDN, PYCARD, QKI, RAB25, RAC1, RAC2, RAF1, RAMP1, RAMP2, RB1, RBL1, RBL2, RBM47, RBPJ, RBX1, RELN, RGCC, RHOA, RNH1, ROBO4, ROCK1, ROCK2, RORA, RORB, RPS27A, RPS6KB1, RPS6KB2, RRAS, RTN4, RUNX1, RUNX1T1, S100A14, S100A7, S1PR1, SACS, SAMSN1, SAP130, SCG2, SCNN1A, SDC4, SELE, SEMA3E, SERINC5, SERPINA1, SERPINE1, SERPINF1, SERPING1, SERPINH1, SET, SETD2, SFRP2, SH2B3, SH2D3A, SH3YL1, SHB, SIRT1, SKP1, SLC12A6, SLC2A1, SLC35A3, SLC37A1, SLIT2, SLPI, SMAD1, SMAD2, SMAD3, SMAD4, SMAD5, SMAD9, SMC3, SMOC1, SMURF1, SMURF2, SNAI1, SNAI2, SNAI3, SNRPF, SOD1, SORD, SOX2, SOX9, SP1, SPARC, SPARCL1, SPDEF, SPHK2, SPINK5, SPINT1, SPOCK3, SPP1, SRC, SRF, SRGN, SRPK2, SRPX2, SSTR2, ST14, STAB1, STAB2, STAT1, STAT3, SULF1, SV2B, SYK, SYNE1, TACSTD2, TAL1, TBX1, TBXA2R, TCF20, TCF3, TEK, TF, TFDP1, TFPI2, TGFB1, TGFB2, TGFBI, TGFBR2, THBS1, THBS2, THBS4, THY1, TIE1, TIMP1, TIMP2, TIMP4, TJP3, TLK2, TLR4, TMC6, TMEM100, TMPRSS2, TMPRSS4, TMUB2, TNC, TNF, TNFRSF12A, TNFRSF1A, TNFSF10, TNFSF12, TNFSF13, TNMD, TNN, TNS1, TNXB, TOM1L1, TPM2, TPSB2, TPSD1, TRIM39, TSPAN1, TWIST1, TWIST2, TXNIP, TYMP, UBA52, USP39, UTS2, VAMP8, VASH1, VAV2, VAV3, VCAM1, VCAN, VEGFA, VEGFB, VEGFC, VEZF1, VHL, VIM, VPS13A, VSIG4, VWA1, VWA2, WARS1, WIPF1, WNT5A, WNT5B, WWTR1, ZC3H12A, ZC3H14, ZCCHC24, ZEB1, ZEB2, ZFPM2, ZFYVE16, ZFYVE9, ZKSCAN5, ZNF143

Column: DataSheet_2.xlsx-PRI-_v_SES-Unnamed_12
Caption: compared groups and the p-values adjusted for multiple testing using the Benjamini–Hochberg method (36). **Supplementary Data Sheet 2**  Click here for additional data file
Genes (213): ABI3BP, ACTG2, ADAM9, ADAMTS12, ADGRB1, AEBP1, AGR2, AGRN, AKT1, ANGPTL4, APOD, APOE, AREG, ARHGAP32, ASPN, BAG2, BGN, BMPR1B, C3, CAMK2B, CAV1, CAVIN1, CCDC80, CCL11, CCL5, CD34, CD36, CDH11, CDH13, CDK14, CDKN2A, CEACAM1, CGN, CHI3L1, CHP2, CHRDL1, CKMT1A, CLDN1, CLEC3B, CLIC4, CLU, CMA1, COL1A1, COL1A2, COL3A1, COL4A1, COL4A2, COL4A6, COL5A1, COL5A2, COL6A1, COL6A2, COL6A3, COL7A1, CSPG4, CTSG, CTSH, CX3CL1, CXCL10, CXCL11, CXCL12, CXCL13, CXCL8, CYBB, CYP1B1, DPT, DSC2, DST, ECM1, EGF, EIF4EBP1, ELK3, EMCN, EMILIN1, EMILIN3, ENO1, ENO2, EPS8L1, ERBB3, ERMP1, F3, FAP, FBLN5, FBN2, FBP1, FGF2, FGFR2, FGL2, FHL1, FN1, FNDC3A, FOXC2, FREM1, FST, FUT3, GALNT7, GREM1, GSN, HIF1A, HSD17B12, HSPB1, ID4, IL11, IL1A, INHBA, ITGA1, ITGA11, ITGA2, ITGA3, ITGA6, ITGA7, ITGA8, ITGB1, ITGB4, ITM2A, JAM2, KRT1, KRT7, LAMA3, LAMB3, LAMC2, LGALS1, LIFR, LLGL2, LOXL2, LRG1, LUM, MEOX2, MET, MFAP4, MGP, MISP, MMP1, MMP10, MMP12, MMP13, MMP14, MMP3, MMP9, MTBP, MUC1, MYH11, MYLK, NDRG1, NID2, NRP2, OCLN, P3H1, P3H2, PDGFC, PDPN, PIK3CD, PKM, PLA2G2A, PLAU, PLAUR, POPDC3, POSTN, PPFIBP2, PPL, PRELP, PRF1, PROM1, PRSS8, PTGDS, PTGS2, PTTG1, PXDN, RAB25, RAC2, RBM47, RORA, RTN4, RUNX1T1, SCNN1A, SEMA3E, SERPINE1, SERPINH1, SLC2A1, SLPI, SNAI2, SORD, SOX2, SPARC, SPINK5, SPP1, SRC, STAT1, SULF1, SV2B, TBX1, TF, TFDP1, TFPI2, TGFB1, TGFBI, TIMP4, TJP3, TMEM100, TMPRSS2, TNC, TNFRSF12A, TNMD, TNN, TNS1, TNXB, TPM2, TSPAN1, VAV2, VCAN, VEGFC, VWA2, WARS1

Column: DataSheet_2.xlsx-All_tumors_v_SES_Venn-Unnamed_2
Caption: compared groups and the p-values adjusted for multiple testing using the Benjamini–Hochberg method (36). **Supplementary Data Sheet 2**  Click here for additional data file
Genes (294): ABI3BP, ACHE, ACTG2, ACVRL1, ADAM8, ADAM9, ADAMTS12, ADGRA2, ADGRB1, ADGRB3, AEBP1, AGR2, AGRN, AKAP12, AKT1, ANGPT2, ANGPTL2, ANGPTL4, APOD, APOE, AQP1, AREG, ARHGAP32, ASPN, BAG2, BGN, BMP4, BMPR1B, C3, C3AR1, CALD1, CAMK2B, CAV1, CAVIN1, CCBE1, CCDC80, CCL11, CCL5, CD24, CD34, CD36, CD44, CDH11, CDH13, CDH2, CDK14, CDKN2A, CDS1, CEACAM1, CEACAM6, CGN, CHI3L1, CHP1, CHP2, CHRDL1, CKMT1A, CLDN1, CLDN4, CLDN7, CLEC3B, CLIC4, CLU, CMA1, COL1A1, COL1A2, COL3A1, COL4A1, COL4A2, COL4A6, COL5A1, COL5A2, COL6A1, COL6A2, COL6A3, COL7A1, CSPG4, CTSG, CTSH, CTSL, CX3CL1, CXADR, CXCL10, CXCL11, CXCL12, CXCL13, CXCL8, CYBB, CYP1B1, DESI1, DPT, DSC2, DST, ECM1, ECSCR, EGF, EIF4EBP1, ELF3, ELK3, EMCN, EMILIN1, EMILIN3, ENO1, ENO2, ENPEP, EPCAM, EPN3, EPS8L1, ERBB2, ERBB3, ERMP1, ETV4, F3, FAP, FBLN5, FBN2, FBP1, FGF2, FGFR2, FGFR3, FGL2, FHL1, FN1, FOXC2, FREM1, FST, FUT3, GALNT7, GDF15, GDF6, GREM1, GSN, HIF1A, HIPK2, HOXA7, HSD17B12, HSPB1, ICAM1, ID4, IFNG, IGF1, IGFBP7, IL11, IL1A, IL1B, INHBA, IRF6, ITGA1, ITGA11, ITGA2, ITGA3, ITGA5, ITGA6, ITGA7, ITGA8, ITGB1, ITGB4, ITM2A, JAG1, JAM2, KRT1, KRT19, KRT7, LAMA1, LAMA3, LAMB3, LAMC1, LAMC2, LGALS1, LIFR, LLGL2, LOXL2, LRG1, LUM, LY96, MEOX2, MET, MFAP4, MGP, MISP, MMP1, MMP10, MMP12, MMP13, MMP14, MMP3, MMP9, MTBP, MUC1, MYH11, MYLK, NDRG1, NID2, NME4, NRP2, OCLN, OGN, OLFML2B, P3H1, P3H2, PDGFA, PDGFC, PDPN, PGK1, PIK3CD, PKM, PLA2G2A, PLA2G3, PLAU, PLAUR, PLXNC1, POPDC3, POSTN, PPFIBP2, PPL, PRELP, PRF1, PROM1, PRSS8, PTGDS, PTGS2, PTTG1, PTX3, PXDN, RAB25, RAC2, RB1, RBM47, RELN, RORA, RTN4, RUNX1, RUNX1T1, S100A14, SAMSN1, SCNN1A, SDC4, SELE, SEMA3E, SERPINA1, SERPINE1, SERPINH1, SHB, SLC2A1, SLC44A4, SLPI, SNAI1, SNAI2, SORD, SOX2, SP1, SPARC, SPARCL1, SPINK5, SPP1, SRC, SRGN, STAB2, STAT1, SULF1, SV2B, TBX1, TF, TFDP1, TFPI2, TGFB1, TGFBI, THBS1, TIMP1, TIMP4, TJP3, TMEM100, TMPRSS2, TNC, TNFRSF12A, TNFSF10, TNFSF13, TNMD, TNN, TNS1, TNXB, TPM2, TPSB2, TSPAN1, TYMP, VAV2, VAV3, VCAN, VEGFA, VEGFC, VPS13A, VWA2, WARS1, WNT5B, ZC3H12A

Column: DataSheet_2.xlsx-All_tumors_v_SES_Venn-Unnamed_6
Caption: compared groups and the p-values adjusted for multiple testing using the Benjamini–Hochberg method (36). **Supplementary Data Sheet 2**  Click here for additional data file
Genes (30): ASPN, BGN, CDKN2A, CXCL10, CXCL11, CXCL13, CXCL8, FN1, IL11, INHBA, ITGA6, KRT19, LAMA3, LAMB3, LAMC2, MMP1, MMP10, MMP12, MMP13, MMP3, MMP9, PLAU, POPDC3, SERPINE1, SPP1, SULF1, TFPI2, TGFBI, TNC, TNFRSF12A

Column: DataSheet_2.xlsx-All_tumors_v_SES_Venn-Unnamed_10
Caption: compared groups and the p-values adjusted for multiple testing using the Benjamini–Hochberg method (36). **Supplementary Data Sheet 2**  Click here for additional data file
Genes (33): ACTG2, ANGPTL4, APOD, APOE, AQP1, CD36, CHI3L1, CHRDL1, CKMT1A, CLEC3B, CLU, CMA1, EMILIN3, FBP1, ITM2A, KRT1, KRT7, LRG1, MFAP4, MUC1, MYH11, PRELP, PRSS8, PTGDS, RBM47, RORA, SCNN1A, SORD, SPINK5, TF, TIMP4, TJP3, TNXB
